Paper: PMC12264835
Source: Rummagene, which extracts columns of genes from supplementary tables. Genes are given as human symbols even where the study used another organism, and not in the table's order.

Column: CTS-18-e70301-s001.docx-9-Treatment
Genes (5): CPA1 CYCS CP CYP27A1 ASAH1
